Paper: PMC13511402
Gene lists read by software from the paper's tables and supplementary files (Rummagene). Names were converted to human gene symbols, whatever the organism studied; row order is not kept.

Column: v1.xml-Table_2-Protein
Genes (26): CCN3, CCN1, LUM, CCN2, SPARCL1, SMOC1, SPOCK1, BGN, ASPN, TGFBI, THBS3, THBS4, COMP, TNR, TNC, THBS2, DCN, CCN4, TNN, SPARC, THBS1, POSTN, CCN6, SMOC2, TNXB, CCN5

Column: v1.xml-Table_4-Protein
Genes (8): TGFBI, POSTN, DCN, LUM, CCN2, BGN, SPARC, CCN4
